Gene lists read by software from the paper's tables and supplementary files (Rummagene). Names were converted to human gene symbols, whatever the organism studied; row order is not kept.

Genes (6): ACTB ATR AURKA CDC25C CHEK1 PLK1
Column: 12935_2025_Article_3717.nxml-Table_1-Gene_Name

Paper: PMC11916852
